Gene lists read by software from the paper's tables and supplementary files (Rummagene). Names were converted to human gene symbols, whatever the organism studied; row order is not kept.

Genes (5): GATA6 MAMLD1 N4BP2L2 PKN1 ZNF398
Column: 10038_2021_Article_976.nxml--Gene
Caption: variants, the QQplot of variants indicates no difference between case and control groups (Fig. **1**)  Leading candidates from the case/control burden analysisGATA6N4BP2L2ZNF398MAMLD1PKN1

Paper: PMC8786659
